Paper: PMC11371815 (part 2 of 5)
Source: Rummagene, which extracts columns of genes from supplementary tables. Genes are given as human symbols even where the study used another organism, and not in the table's order.

Column: 41467_2024_50632_MOESM4_ESM.xlsx-Fig_1c_-_Venn_Diagram_Lists-Unnamed_3
Genes (1218): CTSB, FLNA, ARL6IP5, NEB, HCCS, NUCLEOLIN, GYG1, AP2M1, MT-CYB, CKM, MTX1, ATP5F1B, MRPL37, EIF2S1, COPS4, MYH14, OCIAD1, NDUFAF4, HSPA9, RPL10A, PSMD12, ACAD8, TOLLIP, FAHD2A, APEX1, MCU, HSD17B8, PRKRA, CDC42, PRKACA, MYL6B, COQ3, RAB2A, ALDH4A1, PSMA3, ATP5PF, ECI1, RPS19, ACTR1A, TMEM143, KPNA3, COX5A, PBXIP1, MTARC2, COL5A3, IVD, EPDR1, RPL36AL, TUBA4A, SYNCRIP, ECHDC2, TIMM8B, TIMM44, MYL11, COQ7, MCEE, HSP90B1, RAB18, ILF3, CCT3, HNRNPL, SDHC, ESYT1, GAPDH, ANXA1, LGALS1, RPS5, GRB2, YWHAE, DDX1, MYBPC2, LAMA2, TLN2, HNRNPA2B1, MACROH2A1, RTCB, CYCS, ALDH2, TTN, TMEM126A, APOO, SLC16A3, LAMA5, MECR, KPNB1, EHD2, PAFAH1B1, ACADVL, RPS12, TMX3, NIT2, RAB5B, CAP2, HSD17B10, FITM1, CHCHD4, RHOC, G3BP2, SLC37A4, ACSL1, SMYD1, CIRBP, UBE2I, SMTN, NAP1L4, PRDX5, ACTN4, HADH, UGGT1, APOB, TLN1, NSFL1C, SMPX, AGMAT, SMC1A, S100A7, OPA1, ALDH3A2, KPNA4, PCBP1, NT5C1A, NDUFA6, NDUFS1, PPIB, NDUFS7, SCCPDH, RPL24, MRPS28, RPL19, TNXB, GOLGA4, CASP14, MYOM2, MYH7, PDLIM3, ACTG1, MYL2, NDUFA5, PMPCA, RAC1, RPL22, SERPINB12, FABP3, H4C9, TIMM50, ISOC2, AAMDC, LPCAT3, DSC3, CAT, ASAH1, NDUFS4, ACOT13, DBI, H1-4, SNTB2, EMC1, TRDN, LMCD1, SORBS1, VPS13D, NDUFB1, MYBPC1, PFN1, PCCB, TMEM205, HSPB1, VIM, RABL3, YWHAB, RPS18, LRPAP1, ARCN1, ART3, UGP2, ETFB, GPT, PSMD6, UTRN, PLN, ADH5, BCL2L13, NDUFAF2, USP9X, IPO5, MB, DSG1, AZGP1, C16orf96, NDUFA2, LMOD2, AK2, ATP2A1, DYNC1LI1, CA1, PSMC5, COL6A2, ATP1A1, AK3, FXR1, LAP3, XRCC5, PITRM1, CASQ2, NPEPPS, DARS1, MYH13, RPL23, L2HGDH, STT3B, EDF1, NDUFA8, RPL3L, DNM2, HSD17B12, RPL13, CKB, PSMD7, COX6B1, FAU, COQ5, SCP2, SUCLG1, MDH2, RHEB, TIMM21, CRYZ, ATP5PO, DMAC1, FLNC, CDNF, UQCRB, ETHE1, SERBP1, ANXA2, COMT, TMED5, PPP3CA, SUOX, PPIA, PSMD14, ABLIM2, MRRF, FERMT2, ACSL3, PSMB3, SNTB1, BCAP31, AHNAK, NDRG2, DCXR, TUBA1A, CMYA5, HNRNPU, MYOZ2, FN1, SYNC, CAVIN1, CTSD, EIF3B, REEP5, FHOD1, CFL2, C1QBP, CYB5R3, ACTN3, SFXN1, RPL8, PGAM2, RPS15A, RAB12, VDAC1, ITGA7, HIBCH, ACADSB, SYNM, NCEH1, ELOB, HSPD1, CANX, ATP1B1, APOOL, USO1, ATAD3A, MTX2, DES, ANXA6, EEF2, PDAP1, IGFN1, BCAP29, PSMC3, CA2, APOH, HSPA5, BPHL, TF, RAB10, STXBP3, NOC3L, NDUFC2, COL6A1, DCAF6, SVIL, EIF5, H1-0, PROB1, FAM162A, NDUFA3, SH3BGR, RPS28, GSTK1, HRC, DPYSL3, CCT4, RAB11B, PRKAR2A, ATPAF2, RPL14, UQCRC1, RACK1, CCDC124, JPH2, IMPA2, RPL15, ALDOA, IMPA1, CACNG1, SIAE, IQGAP1, PALLD, MRPL1, CCT7, MYH16, FKBP1A, GSTM2, IDH3G, PLGRKT, PRDX4, CRAT, PRDX1, MYOM1, HIP1, SDR39U1, GOT1, VAMP3, GPX4, PARK7, CA3, STBD1, TRIM72, PIP, TMEM38B, CAB39, PLG, MPC2, GPI, SH3GL1, RPS14, EIF4G2, MRPL49, HSPA2, MRPS27, NNT, LIMCH1, HSDL2, FBP2, ATP2A2, ETFDH, ELOC, MYO1C, ABCF1, RPSA, RPLP0, PDIA6, NDUFA10, RALA, SSB, PSMA2, EPM2A, PURA, PEBP1, BAG3, NLRX1, GGACT, DIABLO, RPL21, HSPE1, FARSA, DDB1, SAR1B, FLOT1, TMLHE, TXNRD2, MAOB, GCSH, BCAT2, STAC3, MYOM3, EEF1G, SYNPO2, SGCD, NEXN, TPR, ME2, MYOF, MYH3, FSD2, LRBA, MYH2, UQCRQ, HSPA8, CAMK2D, HNRNPDL, FGB, CPT1B, NDUFA11, PCBD1, FKBP3, MT-ND2, PLCL1, RPL7, ASMTL, HSPA4, PSMB1, RMDN1, CISD2, NDUFB9, RPL18, AK1, MYH11, CS, SERPINB6, MICOS13, HSP90AB1, H2BC3, IDH3B, RPS7, PRR33, HSPB6, PPP2CB, TRIM54, GSN, COQ9, SPTBN1, NDUFB8, MRPL46, TXN, NDUFB7, ALDH1A1, CES2, RPS11, RPL10, DTNA, SRSF7, SFPQ, YWHAZ, CPS1, SLC25A20, CHCHD3, PMPCB, SNTA1, SYNPO2L, CBR4, PLIN3, COPS2, ENDOD1, LMOD3, TNNC1, HNRNPM, STIM1, PLEC, GLUD1, SDHB, PSMA6, RNF123, MYLK2, DAG1, XIRP1, PYURF, ST13, UBE2V1, MT-ND5, TMOD4, EIF2S3, ATL2, APOBEC2, GNB2, TSFM, TNNI2, ATP5IF1, NDUFB10, BAG2, VDAC2, SBDS, SYPL2, RPS26, MACROD1, RPS10, NSF, AMPD1, CACNB1, PSMD3, TST, GDI2, DCD, FXYD1, CDSN, RANBP2, TPM3, C10orf71, OBSCN, FLOT2, TXN2, RAN, RYR1, PHKA1, MYH4, CSDE1, NME2, CLU, ENO1, ECI2, MATR3, PSMD1, SLC44A2, FECH, SCO1, CAMK2A, NDUFA13, SDHA, PDCD6IP, LRRC2, ECHS1, HINT2, ANXA11, DCN, NDUFS3, VAPA, MT-ND4, TMED4, CAV1, COX4I1, TMX1, SLC27A1, HSPG2, TMOD1, FTH1, UQCR10, SET, CSRP3, PSMD13, EEF1A1, CKAP4, ARG1, RRAS, SGCA, PYGB, ATP5F1C, DHRS7, TPD52L2, HSDL1, IDH2, KRT18, TRIM55, MLIP, RAP2C, DHRS4, PCMT1, MACROH2A2, OLA1, MRPS23, SAMM50, HBB, LSS, PSMB2, TAGLN, EIF4A2, CKMT2, RRBP1, LETM1, HDHD5, DSC1, GSR, IARS1, ERP44, EIF4G1, NAPA, CCT8, RAP1A, CALU, RDX, MRPS22, YBX1, RTN2, KLHL40, PPP2R1A, PDHA1, ALDH6A1, CD38, DLAT, PGM5, ENDOG, TGM1, CASQ1, SRSF1, NT5C3A, NDUFB5, JAGN1, UQCRC2, AKR1B1, ASPH, RTN4, YBX3, PPA2, LDB3, GRPEL1, MYLK, ACSF2, PERM1, EIF3D, NIPSNAP3B, ACTA1, RPL34, GNAS, RPL26, COL1A1, RGS10, VAMP5, LYRM7, TPI1, IDE, CISD1, DDX39B, PSMB7, CAVIN4, TMEM38A, HHATL, KARS1, RPS21, COL6A3, PRDX6, CAND2, ABHD10, RTN4IP1, HSD17B4, AKR7A2, TNNI1, SFN, SYNGR2, ANK2, MFN2, LRPPRC, XIRP2, IMMT, CYB5R1, TMED9, HK1, PKP1, NUCB1, PSMC2, DECR1, EIF3J, S100A8, TUBB4B, HNRNPA1, MLEC, NDUFC1, HP, TRNT1, DHRS7C, RPL31, CPT2, APOC3, FDXR, SARS2, RPS24, LMNB2, RPS23, RAB7A, PDLIM5, ALPK3, CYC1, KLHL41, NDUFV3, RPS8, PSAP, IBA57, H1-2, ACTN2, BZW2, HSP90AA1, TGM3, FHL3, TMCO1, NDUFB4, MYL3, GAA, UQCRFS1, ANK3, COBL, EIF5A, GRSF1, DNAJB4, PA2G4, TMED10, CCDC50, TUBB, GLRX5, PSMC1, PSMB6, TPT1, COX17, PDK2, HNRNPD, NIPSNAP2, PLCD4, KRT1, ANXA5, AKAP1, TACO1, GNB1, RPS2, PGM1, COL3A1, ACO2, COX5B, DYNC1H1, HOMER1, RAB1A, MYH9, TNNT3, PSMD11, EPRS1, COPA, PSMC4, ACOT9, PSMB5, EIF3E, LRRC47, SMTNL2, CAPN1, ATP5ME, EIF3C, SGCB, SLC1A4, SND1, NDUFA9, MFF, TIMM10, HBA1, PPP1R12B, CACNA1S, PTGES2, TECR, ADSS1, DNAJC11, LANCL1, CTNNB1, HADHA, NDUFB3, PCBD2, PDLIM1, PDP1, EIF3L, MGST3, BDH1, CHP1, KIF5B, S100A9, JSRP1, PSMA7, RPL4, TCAP, TMEM43, ACAD9, HARS1, RPLP1, PTCD3, PNKD, NDUFA7, PCBP2, COPB2, MYOZ3, HNRNPK, TMEM109, CAMK2B, ATAD1, TIMM8A, PHKG1, MAP1A, MAPT, PSMB4, ABHD11, EMD, PRKAR1A, PRPS1, RIDA, BIN1, RPS6KA3, CACNA2D1, FGA, RPL9, LDHB, RPLP2, GLRX, TCP1, CORO6, RPN1, COG5, GPX1, ANP32A, SSBP1, ETFA, PSMD2, PGK1, COQ10A, YWHAG, NDUFS6, VAPB, ACTN1, C3, UQCC6, ACLY, DLD, XRCC6, SIRT5, MT-CO2, ANK1, HSPB8, PSMA4, DCTN2, PHKB, ISCA2, PHPT1, FAHD1, LRRC39, ACAA1, AHCY, GYS1, PSMC6, NRAP, SBSN, GRHPR, HNRNPH3, PRKDC, SDHD, CSTB, SYPL1, MYOZ1, FHL1, MSN, NDUFB6, ACAA2, HUWE1, NIBAN1, PDLIM7, SPTB, DNAJA2, GBE1, RCN2, RAD23B, CRYAB, MIPEP, TMT1A, H3-3A, ATP2B4, SGCG, SEC22B, MYPN, SERPINB3, SMIM20, PRXL2A, ABLIM1, TRMT10C, LAMB2, SLMAP, MYL1, TPP1, ALDH5A1, DGLUCY, HBD, SLC25A4, CAPZB, EIF4B, CFL1, SRPRB, PKM, RPL6, KGD4, AHNAK2, HSPA6, LMNB1, LDHA, ADSL, SYNE1, CALR, TOM1, CTNNA1, NDUFV2, MGST2, RPN2, ATP5MF, PDHB, DHRS7B, SLC25A13, RAB6A, CCT6A, SYNJ2BP, CDH13, RPL11, ACAT1, MCCC2, RPS20, CCT5, WDR1, RPL32, COX7A2L, SLC41A3, CYB5A, ITGB1, LRRC20, SIRT3, OGDH, CAPN3, BLVRB, P4HB, PRKAA2, RPL12, ADHFE1, GPD1L, HP1BP3, CD36, TUFM, APOA1, CAPN2, ME1, DYSF, MT-ATP6, LDHD, FIS1, PARVB, PARP1, ARF3, ST6GALNAC1, ECHDC3, SHMT2, MTHFD1, CSTF3, RPL38, PACSIN3, PNPT1, DCTN1, SPR, SUN1, JUP, COXFA4, ECH1, STOML2, FGG, LMNA, PSMA5, RNH1, HSPB2, ACADS, RPS25, ATP5F1A, LACTB, SOD1, HACD1, RAB14, VWF, PPP1CB, RTRAF, ILF2, TALDO1, CLIP1, FXN, AUH, TXLNB, ERP29, RDH13, UBA1, RPS4X, MRPS6, PYGM, SERPINC1, MMUT, DDX3X, CUL3, GFM1, MYBPH, PGRMC2, PABPC4, ATIC, TPM2, HNRNPC, JPH1, PRDX2, QDPR, PSMD8, NOS1, FYCO1, MYH10, ATP1A2, ENO3, ALDH1B1, GET3, H3-7, ATP5PB, RPL27, RAB21, FASN, DNM1L, AQP4, RPS16, LAMC1, SLIRP, PCCA, ATP5MG, HMGCL, DAP3, PADI2, TRAP1, PLIN2, MYH6, EPHX1, PHB1, RPS6, SUCLG2, GPD2, HSPB3, AIMP1, LMAN1, TNNT1, GPD1, EEA1, NDUFA12, NFU1, LNPK, RPS27L, KPNA1, SUCLA2, A2M, RPL5, MTCH2, EEF1B2, NAXD, H6PD, CAPZA2, DLST, LYPLA1, MRPL19, PHB2, FKBP2, FUNDC2, BLMH, HNRNPA3, MDH1, SLC25A6, RPL35A, PSME1, VDAC3, FH, MYO18A, AGL, FARSB, F12, AIFM1, SLC25A12, PDIA3, CLTC, CARD19, TKT, DUSP3, STX4, TIMCC, NDUFS8, PDHX, RPS13, RPL17, DBT, DSP, TWF2, IDH3A, MAVS, HAGH, SYNPO, RPL7A, DMD, SLC25A11, ACADM, GLG1, STUB1, RPL13A, COL1A2, NAXE, COQ6, SYNE2, RPL23A, TOMM70, NPM1, SRL, BANF1, COX7A1, SLC25A3, NES, TUBB2B, GTPBP4, UBE2N, DPP3, PREB, COX7A2, NIPSNAP3A, FLNB, ALDH1L1, ESD, ANKRD35, PPIF, MAIP1, NDUFS5, PCYOX1, RPL27A, RARS1, TPP2, RPS9, HINT1, RPS27A, OSBP, DDRGK1, TFAM, IARS2, CSTA, PFKM, HIBADH, GGCT, HNRNPH1, PLIN4, H2AC18, BSG, FABP5, NDUFAB1, QARS1, PRKAG1, RPS3, TRIP10, UQCRH, ARL8B, BTF3L4, RPL28, VCP, SSPN, ATP5F1D, TMEM11, DHX9, HADHB, DDX17, HNRNPA0, EIF3A, HSPB7, CUL5, DNAJA3, CUL4A, NDUFV1, SOD2, EEF1D, PRDX3, PPP1R3A, COX6C, CAP1, ANXA7, COX7C, APEH, ATP5PD, KTN1, ERLIN2, NDUFS2, GOT2, ACYP2, WDR11, PABPC1, PSMA1, TNNC2, PREP, AFG3L2, UNC45B, DDOST, TIMM13, STIP1, GHITM, ECPAS, CCT2, RPL18A, MYH1, MCCC1, ADPRHL1, CMBL, GANAB, ELP1, COQ8A, ALDH9A1, MYO9B, DDX6, DIS3, SPEG, DMAC2L, EEF1A2, COX7B, NAMPT, NDUFB11, LRRC32, VCL, USP14, RPS3A, TNS1, UQCC2, HINT3, GLO1

Column: 41467_2024_50632_MOESM4_ESM.xlsx-Fig_1c_-_Venn_Diagram_Lists-Unnamed_5
Genes (2288): IMPA2, ACTA1, TOMM20, GHDC, FAM50A, ATP6V1E1, TCAP, C11orf68, RPL38, SAE1, ST13, CAPRIN1, FASN, DNAJA3, ATP5MK, FUNDC2, MYH7, LCN1, ECSIT, LMNB2, NIT1, KDM7A, GPHN, DEPTOR, SYNJ2BP, ANXA4, PHYKPL, COG5, RPL19, DNAJA1, ATP5ME, UBR4, IKBIP, PLEKHF1, ERO1A, PSMD7, SEPTIN9, C19orf12, HSPB7, HSP90AA1, NUDT2, SPTAN1, OSBP, CSTB, PNPT1, GIT1, MTRES1, BCAP31, CFL1, BOLA1, PGM1, CTPS1, TRAPPC12, UBE2R2, MT-ATP6, SVIL, PPP1R14B, GGACT, RPS9, FASTKD4, COPG1, PTPN11, PCYOX1, ARPC1A, UBE4A, CCDC124, CLPB, CRYL1, CUL2, MLEC, PTPN1, ALDH9A1, CCNDBP1, LYPLAL1, AP1G2, VPS51, KLHL41, C9orf78, NUDT9, TAGLN2, PCLO, PAGR1, LYPLA1, CKM, SLC12A2, HDLBP, TIMM23, THOP1, AKR1C3, SERPINA1, ERC1, CARD19, SGCD, PRB1, GSTM4, EIF3M, MYL1, CDV3, HHATL, RPS23, SELENBP1, RPL23, CPA3, CSPG4, NTPCR, UBA3, MYCBP, CHMP1B, PTGR3, PGRMC2, EPRS1, YKT6, PURB, TFE3, MICOS13, IGF2R, BDH2, ROCK2, ACADS, DDAH2, KRT2, VPS35, PFDN2, AFM, NAP1L4, ALOXE3, HNRNPM, MTCH2, TMED4, MT-CYB, EHD1, C9, RAB3GAP2, ATP5PO, CAMK2B, VDAC3, NDUFB4, EIF2S2, NDUFAF5, PABPC1, STIP1, U2AF1, MTX2, PGP, GRAMD2B, ATP5MG, EIF5B, RAB5B, LRRC39, GSTM3, MRPL18, PACSIN3, CPNE3, EIF3I, DCPH1, XPO1, IVD, ETFDH, MYOT, LAMA5, KPNA3, COX19, ALDH1B1, CYB5A, SERPINH1, CCDC6, YARS2, TMED1, UBAC1, DAG1, PSMC4, STIM1, GAA, HNRNPL, COQ10A, ITGA5, S100A11, GALK1, SUCLG2, GRB2, DDX23, TTN, VCAN, HSPB6, GOLGA4, BPGM, RPN1, PEPD, KCMF1, PHLDB2, PRDX4, ALDH3A2, BLVRA, SMC1A, RAP1B, RPS19, TFAM, DNM1L, DDX3X, GAMT, IPO9, D2HGDH, CREG1, RTN2, ADHFE1, SNX12, U2AF2, SERPINB12, PRR33, SMS, BABAM1, PDXP, MT-ND2, NEK9, PALMD, HINT3, ME1, LZIC, NUDCD2, SPTBN1, UBA1, CRKL, AKAP8, MAN2C1, MCCC2, FXR2, FAHD1, DST, COPS7A, KLHL31, AHSP, LSS, UQCC2, MYH9, TCN1, BDH1, SNAPIN, PLEC, MTHFD1, PGM2, PDHB, GBF1, GSR, GMPS, RIC8A, TIGAR, NLRX1, ARF4, LGALS7, MLIP, SCARB2, MAT2A, ARG1, TCP1, GRIPAP1, IBA57, DHTKD1, IPO5, WDR37, EEF1B2, MIF, PPP3CC, KPNA4, ATP6V1B2, TSLIG3B, CA4, FTH1, PYGM, PRKAA2, XIRP2, SGCB, PPP3CA, NACA, NRBP1, MAT2B, PDF, PRDX5, HNRNPA0, UQCRH, EMC10, DDRGK1, SLC16A1, LTA4H, RPS11, EIF1, GOLGA3, PHB1, ASS1, PCBP1, LDHD, TAGLN, RPS14, RGL2, CYRIB, LRRC15, ARF5, HEBP2, PYURF, CRK, QARS1, SRSF1, PSMD1, MAP2K3, PGPEP1, RIDA, ACTN4, G3BP2, COASY, CUL4A, SIRT2, VAMP3, GATM, RDH13, DYNLL2, SERPINA6, CAVIN4, SLC3A2, LETM1, NUDT16, PSAP, POF1B, APOA4, SRA1, CACNB1, CA2, SRRT, MYOZ1, MYORG, DHRS11, ADPRS, PIN1, PROB1, DDB1, GLRX5, AKT3, RABGGTA, CNP, STK38, RPL24, GSTP1, SUGT1, RPL13A, UFM1, CAMK2A, PSMB9, ATP5F1C, MRPL14, TLN1, AP1B1, DPT, MCMBP, HNRNPA2B1, CMPK1, PREB, MPI, ALDH4A1, RANBP6, RRAGA, AGT, GNAQ, ACAA1, CLIP1, OGN, CILP, RPS20, ABCE1, RANBP1, PSMD10, PPTC7, CST4, LRP1, BCL2, GRN, MRPS35, DDX6, ASPSCR1, EIF2S1, CYC1, EMC1, DRG2, MCU, PCMT1, EIF4E3, DYNC1H1, FNTA, L3HYPDH, RSU1, PTMS, SLK, NDUFAB1, DUSP23, PKIA, SMYD2, ACSL3, EPS15, HP, RPS10, PAICS, ACAA2, HPX, GNA11, UQCR10, AHSA1, FSCN1, EEF1G, CTR9, TOM1, TPP2, NCSTN, RAB12, CTTN, PGAM2, PHPT1, PAFAH1B1, USP9X, PNISR, TIMM9, LSM12, PRR4, TMEM65, RNH1, KIF5B, LACTB2, SARS2, PSMD5, SEC13, MIA3, MLF2, ARPP19, TSC22D1, COQ5, ACBD5, NLN, RETREG3, UBE2D3, MYBPH, SERPINB8, SHISA4, GCDH, RALY, F2, PIEZO1, USP5, S100A8, OTUB1, PEX5, ATP5PB, LAMP1, SPART, CAB39L, DLST, BCAM, STT3A, DNAJA2, FABP3, HNRNPH3, LPIN1, PRDX1, LGALSL, CLIC1, MAPRE1, NFS1, LXN, CAMSAP2, COQ7, ESYT2, MRPL45, IQGAP1, TIMP2, CAMK2D, MFN1, SPATA20, LRRC20, ADSS1, MFF, ABHD10, RPA3, LAMA4, GGCT, ACTA2, CASP14, ELAVL1, YOD1, RACK1, LASP1, CST3, AP2B1, SMTNL2, AKR1B1, DSP, ANXA2, SRP14, IDI2, OBSCN, PGK1, MXRA7, PSMA1, PRXL2A, COQ8A, NTMT1, PDLIM7, EIF3G, UBXN6, TRIP10, RTCB, CCAR2, UQCR11, PPIL1, IST1, TIMM50, WIPF1, EMD, PEX11B, TMEM38A, NUTF2, ALOX12B, ALPK3, ECM1, KLHL21, PFAS, SEC16A, RPS7, LPCAT1, EPN1, CYB5B, SSBP1, NUP43, CAPN1, AKR1C1, SPRR1A, SELENOO, COX11, VWA8, VDAC1, PSMD11, NDUFA6, YWHAZ, COPS4, C19orf25, PIN4, VAMP5, CLTC, CISD2, LSM1, TXNRD1, PSMA5, ACTC1, TMOD1, HSPH1, SLC25A11, MRPL24, HDHD5, BAK1, UGDH, IRGQ, RCN2, ANK1, ABHD11, PFN2, GSDMA, GORASP2, SPRYD4, EIF4A1, PRKG1, WDR26, SOD1, LRSAM1, DSG1, COLGALT1, A2ML1, NUMA1, SNX2, COX4I1, PSMD12, SLC25A13, SSR4, C1QC, ANPEP, CCT7, PSMC1, SNRPG, SH3GLB1, PPME1, TMED5, DDX19A, PSMB7, SF3B2, CAST, NAMPT, CRYM, TMEM11, CLPP, HPR, MYLK, MYDGF, SEC23A, DDT, ICAM2, GPD1L, GFPT1, HPRT1, CRYZ, GLUL, MRPL46, HSPA2, PKP1, GOT2, PRPF4, NDUFV3, SRSF2, PPIF, PSMA2, SOD2, PDLIM5, CHDH, EML2, NT5C3A, NMT1, ERGIC2, PSMC2, PPP2CB, CWF19L1, AAMDC, STAT3, LMNB1, TMOD4, LHPP, CALR, PMPCB, H2AC20, TPPP, SPEG, MYOZ2, PERM1, CYB5R3, CAP1, SPCS3, NFU1, EDC4, PEBP1, GNPDA1, LACTB, RPS16, HSBP1, TMX4, PPP6R2, GPS1, TIMM10, MUC5AC, S100A6, ACTR1B, STAC3, AGPS, COL6A1, GCSH, PXDN, JMJD7, EIF3E, TUBA1B, CPNE1, PDP1, AP2A2, RAB14, UBE2N, TSFM, LACRT, MUSTN1, NEXN, NES, NDUFB3, FTL, COL15A1, GPC1, LRRC47, ATP6V1G1, SSR1, MMP9, LPP, PPP2R2A, SNX3, MYG1, AIFM1, ACOT1, LSM8, STMN1, NEDD4, TSN, HSD17B8, HSD17B10, SERBP1, RTN4IP1, MYOM2, XIRP1, H6PD, TBCC, CYGB, VPS4A, RAB1A, SUOX, PTPA, PRKDC, FGA, UBE2O, SYNRG, NCLN, PXN, SNTB2, WIPI1, MESD, ILF2, SLC25A6, SH3KBP1, PDAP1, FLII, USP47, ANXA1, CAPNS1, COL5A3, TAOK3, RGS10, NUCB1, SRP9, RHOA, EXOC2, DMD, PDHA1, APOC3, RNF40, PARP1, DNAJC8, PDXK, UQCRC2, VAPB, VTN, ATPAF1, COL6A2, ORM1, FN3K, GPAT3, ARMCX3, RAP2B, ATIC, TNNT1, HMBS, BCL2L13, PPP1R7, KRT18, DPYSL2, BCAT2, TOMM22, OXSM, SDCBP, CMC2, GOLIM4, RBM24, FCN3, UBXN1, DUSP3, ACTN2, AMPD1, THAP4, NIBAN2, DRG1, HECTD3, DCTPP1, FKBP4, U2SURP, MDH1, GCN1, FBXO3, MARCHF5, FTO, ASPN, AASDHPPT, COL3A1, MGST2, SYNCRIP, STXBP3, MSN, TOMM70, PHB2, EIF2B2, RAD23A, UBQLN2, HBM, DARS1, CIRBP, MAP1LC3A, KBTBD13, ATPAF2, MRPS18B, PPP4R2, BAG3, DTD1, NDUFS3, KTN1, ECHDC3, RRAS2, PRKACA, CCT5, KPRP, ECI1, PRDX2, C4BPA, GSS, PPP3CB, TRMT10C, VPS36, ISOC1, NANS, USP14, SCFD2, PHKG1, VPS28, PRPS1, PTRHD1, GYS1, ARHGDIA, RAD21, COPB1, PSMD6, SUPV3L1, MYL6, PDLIM3, MOCS3, PKM, PNPO, MMRN2, COX20, CMC1, SPTLC2, SERPINB3, PLIN4, DERA, NUPR1, ADH5, MDH2, SPTA1, PLCD3, MVP, MYOZ3, HIBCH, NIF3L1, CDNF, TRAP1, RILP, CDK4, MOB1A, RUVBL1, GNG12, NDUFAF2, OPRPN, RPL10A, SERPINF1, RARS1, SRL, NEU3, STXBP5, NDUFB6, PSMB6, TMEM109, CFD, MRPL55, GPD2, OGDH, NRAP, TNNT3, CASQ2, ZNFX1, EIF1AX, AMOT, RAB21, GPN1, GSTM1, UROD, TENM4, PPID, FNBP1L, DHRS7, LUM, DSC1, ABRA, RAB1B, C1QBP, FABP5, PFN1, HNRNPH2, RWDD4, LARP1, PTPN23, EIF6, RUFY1, MTAP, RTCA, DYNC1LI1, CMA1, HTRA2, VBP1, SLIRP, APOB, APOOL, CPT2, PSMC3, GABARAPL2, ACO1, RNF123, SEPTIN2, VPS45, RAB11B, CD38, TF, FLNC, HADHB, FKBP3, JPH2, MRPS9, GYG1, SYNPO2L, UQCRB, DNM2, CALML3, SBDS, ADRM1, UFC1, HERC4, PSMD4, TXN2, MOGS, LANCL1, SQSTM1, LDB3, RPS13, S100A7, PURA, STAM, RUVBL2, SLC2A1, RPA1, TYMP, GMPR2, UBQLN4, DDOST, ANKRD28, VAT1, NUDT19, WDR44, JPH1, CSE1L, MIEN1, COL1A2, TACC1, ETFA, MCTS1, PPIA, RNF170, YIF1B, CHMP2B, TGM3, HDHD3, NDUFAF3, SNAP29, SGCA, IARS1, MAPT, SDHA, ATP2B4, EMILIN1, ALDOA, HBD, OSBPL6, APIP, NDUFA2, PCCA, TTC27, PPP1CB, DLAT, RAB10, PTCD3, RAB5C, NARS2, UBE2G1, TFRC, FBP2, DCD, ARAF, SOD3, ZER1, PCBD1, COPB2, MMUT, TMEM70, CHMP4B, EIF3J, PMVK, SHMT1, MAGED2, PNP, TARDBP, PLGRKT, COPS5, ATP6V1F, DCUN1D2, PTER, RPL5, SERPINB1, CAP2, HADH, TPP1, RPL30, ILK, VPS18, AUH, HNRNPD, GADD45GIP1, NARS1, S100A4, NNT, SERPINF2, IDH3B, ACOT13, PSMB2, HAX1, PFDN4, TNNI1, NAA10, LMOD1, NT5DC1, LAMTOR3, SNTA1, SUN2, TXN, RPS12, ACY1, HSPB1, SND1, RBM3, CACNG1, NOP58, COX6C, TRNT1, COX5A, MB, PAFAH1B3, EXOSC4, TIAL1, MYL2, HMCN2, TPD52L2, DIABLO, ARPC5, NHLRC2, ERAP1, VPS33A, SFN, CPPED1, DOHH, OAT, CAPZA2, SMPX, LANCL2, C2orf68, CCT4, TACC2, ADD1, ASMTL, ACSL1, CCT2, CTIF, UQCC6, S100A10, SLC25A20, EIF3H, PSMA7, KLK7, PFDN5, DCXR, GNB2, TBC1D4, NADK2, USP7, DMAC2L, GSTO1, ATP2A2, TTR, SF3B3, NMNAT1, MPO, GM2A, FARSB, COQ3, AHCY, CRIP1, NPTN, GDPD3, RAB2A, ANKRD11, HBB, NOTCH3, GRPEL1, PSMB4, AKAP12, GCLM, VTA1, TMX1, HSPA6, MME, SRPRB, AGRN, NDUFB1, AKT1, POMP, TBC1D17, PACS1, EEF2K, RABEP1, URM1, FAM114A2, UQCRC1, ERC2, EIF4H, ACSS1, TXNL1, COL6A3, ALDH6A1, ZFYVE19, SNX6, APOL2, TEX264, HSPB2, GSK3B, CCDC22, CTSA, ME2, VCP, EPB41L2, NDUFB2, GPI, DGLUCY, TIMM8B, STUB1, MECR, FKBP2, TIMCC, RPL21, CDH13, GFUS, HSDL1, SMAD4, DNAJB4, HBS1L, MTX1, NAA25, LRRC2, GLS, SORBS1, GUF1, RPL7A, CIBAR2, TPM3, SESN1, S100A7A, ACAT2, ACYP2, NIPSNAP2, SAR1A, HNRNPU, CAND1, SNX9, SYNPO, HSPB3, PLPBP, ATP5F1E, TBCA, CUL5, MRPL58, PLIN5, EPB41, DYNLL1, PIP4K2B, RAB3GAP1, PPP2R3A, PRH1, LYRM7, A1BG, DSC3, GARS1, SRP54, ADIPOQ, SMYD5, HMGN4, PCYT2, PLIN2, PPP1R12C, UBE2H, REXO2, SKIC2, PGM3, LAP3, RDH14, TPI1, MRPL4, MAP2K6, ETHE1, OXCT1, TARS3, TNNC1, UBE2M, SP100, ELOB, COX7B, GPATCH2, DNAAF5, IDI1, TMEM205, SYPL1, SCCPDH, FAHD2A, CALD1, STRN3, FGG, OPA1, APCS, OSBPL11, NQO2, GNAS, SDR39U1, PGLYRP2, TUBB6, PTGR1, BLMH, ECH1, SMYD1, PYGB, ECI2, MYL3, ENO1, STT3B, AKR1A1, IDE, CUTC, MYL11, CYB5R1, PDGFRB, NDUFS1, APPL1, STBD1, EIF3A, NT5C, TARS1, SDHC, UBE3C, ACTR2, SERPINB6, RPS15, TIMM10B, REEP5, CZIB, MRC2, FLNB, SESN2, SNX27, NCCRP1, HNRNPDL, USO1, EPHX1, ATAD3A, ADD3, HSPA8, DNAJB2, CSDE1, ANXA3, VPS25, CC2D1A, THEM6, CLIC5, EIF2B3, MRPL44, UBE2K, OLA1, LDHB, NUDT3, NPLOC4, RPL37A, DAB2, KLHL22, UBL5, MAPK12, PSMD8, FKBP1A, AHNAK2, MAP1LC3B, PRKAB2, SNRPD2, SF3A3, SAR1B, SIRT5, NUDT5, COBL, MLKL, ACAT1, PAIP1, DNAJB11, GART, ENOPH1, GFM1, IDH3G, SSU72, NCEH1, COL5A2, MTMR6, NSUN2, HACD1, ARMC1, BCS1L, MYOM1, TOLLIP, EEA1, MYH6, UPF1, DHX9, ABCF3, COL4A1, MFAP4, ISOC2, NOS1, PCNP, COXFA4, BORCS6, HSPE1, BTF3L4, TUBB2A, UBAP2, C1GALT1, CSTA, PHKB, DSTN, PAFAH1B2, CTSD, PA2G4, TXNIP, IMPA1, GSTT1, ESYT1, TGM2, SDHB, RNF14, DNAJC11, IFIT2, MAGOH, ENDOD1, NOMO2, SERPIND1, FERMT2, PRPF19, TIMMDC1, CHCHD2, EPM2A, TM9SF3, SFXN1, FIS1, ALAD, ARIH1, TMEM43, ECHDC2, ARF1, RBCK1, SLC16A3, MYH7B, NID1, SUB1, AKT2, NDUFA7, UBA2, GPC6, ADSL, TPM1, DES, NAB2, TXLNB, FBN1, USP15, PRELP, LRPPRC, LMNA, MAPKAPK2, L2HGDH, PPP6C, EMC8, WARS1, RAD50, PUM3, BLVRB, PRKAR1A, CLU, RMDN1, HYOU1, MYH1, IMMT, PRKRA, ACTB, IGLL5, PIGR, EIF4G1, GBE1, DYNC1I2, EIF2S3, TPR, PRPF8, CHP1, CHMP3, BTF3, MAP7D1, AARS1, PI4KA, HCCS, CSK, UCHL1, GON7, CLINT1, MAPRE3, S100A16, F13A1, CLIC4, ITGA6, NDUFS8, FAM120A, ADPRH, TNNC2, DHODH, MFN2, MYOM3, RPS6KA3, PHACTR4, BIN1, SPG7, NDUFB9, XRCC5, GIPC1, LSM7, UGGT1, TRDN, TGFB1I1, HNRNPF, NAXD, ADPRHL1, MTARC2, MECP2, PLS3, HSPA4, TOR1AIP1, APOC1, NIBAN1, APMAP, PELO, CANX, TRIM54, C11orf58, MAPK14, PPA2, MMAB, PFKM, PMPCA, TMEM126A, GSTM2, PTGR2, FBXO6, HADHA, BKGD, PSME1, PSMC5, PAK2, ACOT9, CRBN, PRUNE1, CAND2, HEXA, CHCHD4, NEK7, CBR1, PSMB3, NAXE, EIF5A, ATP2A1, NBAS, LGALS3, PLIN3, MOCS2, MBNL1, TGM5, CASQ1, CLTA, SETD3, HNRNPA3, COMMD9, HSPB8, RBBP7, RPL3, MICOS10, LNPK, RPS6, ATAD1, FYCO1, TAX1BP3, MYL12A, S100A13, AGO2, HAL, MAPK3, SLC25A24, TMEM38B, NDUFC2, F12, PSMD9, DMBT1, FLOT2, AKT1S1, HMGA1, SNX1, APOA1, HINT1, DNAJC13, IGBP1, CDK5RAP3, CAV1, ARPC5L, POR, RPL15, DHRS7C, SACM1L, S100A14, SUMO2, CAPZA1, CIAO1, TNPO1, ARPC3, CAVIN2, SGSH, ALDH5A1, GANAB, CHMP6, TATDN1, HECTD1, NPR3, TPM2, CAPN2, MT-ND5, SFPQ, KPNB1, ACACA, HAGH, FKBP5, ATXN2L, G6PD, MT-CO2, HRC, UBE2V1, COPS7B, BAG2, NDUFA8, AGL, CMYA5, UQCRQ, AAK1, ATP5F1B, AKAP1, USP4, TPT1, HINT2, MMP14, LRPAP1, POLDIP2, ANXA5, MRPL19, CKB, PXK, VIM, TOM1L2, NOP56, SNRPE, MT-ND4, AGO1, PALLD, RPS4X, SKIC8, RTRAF, AHCYL2, SYNGR2, PACSIN2, MRPS6, SRRM2, ACTR1A, EZR, DDX19B, OSBPL1A, PRDX6, WDR1, MYL9, PLG, TST, PHYHD1, CCDC47, HMOX2, CES2, HTATSF1, MAPK9, GLRX3, MYO1D, ADH1B, MPST, SCGB1D1, ITGA1, PREP, FGB, PLAA, CP, AIMP2, TRIM72, CTNND1, PUDP, CA1, TKT, CUL3, PCNA, NAGK, RPL31, HDGF, PDE3A, ROCK1, MTDH, VWF, EFL1, WDR77, TGM1, LNPEP, PGM2L1, PARVA, TIMM8A, ZG16B, MCAT, ALDH1L1, RCN1, YBX3, ASPH, IDH2, CENPV, NDRG2, NPM1, GOPC, SLC2A4, FHL3, PCNT, ATP5F1A, CKMT2, GMPR, TALDO1, RTN3, CKAP4, NPC1, CLYBL, FAF1, NDUFA3, NSFL1C, GAB1, MT-ND1, GSTK1, PLCL1, PFDN6, WDR6, ALDH7A1, RPS15A, NOL3, CA3, NID2, CPSF1, GAPDH, MCAM, ITGA7, RPS3, CISD1, CAPZB, FDFT1, GOT1, DYM, ATP1A2, HSPG2, FITM1, MTPN, MACROD1, STARD7, MRPS23, FH, CNOT12, SLC25A4, SELENOT, NIPSNAP3B, ITGB1, PALM2AKAP2, ERGIC1, MAP2K1, STAMBP, PIP, SERPINB4, IDH1, H2AZ1, RAB7A, TSC22D3, SYNC, MACF1, RPLP2, DDAH1, AZGP1, KRT6B, SCFD1, EPS15L1, ATP5IF1, RBM8A, ABRAXAS2, H3-3A, GCLC, SENP8, ARHGAP1, RAB6A, PRPSAP2, LCN2, TIMM13, FUBP1, GSPT1, VAC14, RPLP0, VAPA, AKR7A2, HSPD1, PTX3, RPS26, CDC42, LEMD2, EMC2, SETD7, S100A1, SLC25A5, SNTB1, ELP2, ACP1, YBX1, ART3, SYNE2, COX6B1, GMPPB, ECHS1, S100A9, PPIL3, LAMC1, COX5B, GPX1, BPNT1, RPL17, LGALS1, EHBP1L1, IVL, PSMA4, PECAM1, ATP1A1, PPP1R3A, SPR, KLK10, SUCLG1, PRKACG, LIMA1, MAPK1, FAF2, FECH, MAPDA, GPT, ENDOG, RCOR1, P4HB, CAVIN3, QDPR, IPO7, BCAP29, NAPG, DUSP28, NIT2, RNPEP, BANF1, MCCC1, EPPK1, PCM1, MYLK2, AIMP1, MEMO1, UNC45A, EDF1, CUTA, OGFR, SEC24C, SLC27A1, UNC45B, ANKRD2, VPS26A, RBMX, HSP90AB1, SNRNP200, VPS11, KANK2, COPS3, AOC3, NUBP2, FSD2, UGP2, TPM4, TIMM44, RRBP1, CAVIN1, MCM6, CHMP5, SEC22B, PFDN1, KAZN, HSD17B4, COQ9, SPAG9, RDX, ORM2, RPL35A, ARMCX1, PABPN1, PDCD5, KCTD12, PGAM5, MYO18A, COX7A1, HDGFL2, COA6, CCDC43, C10orf71, OXSR1, PRKAR2A, OVCA2, AGMAT, HNRNPR, LMAN1, SPTB, PUF60, BPIFB1, PRUNE2, THRAP3, NDUFS4, UQCRFS1, RPL36AL, PPP1R1A, SEPHS1, HNRNPUL2, YARS1, ANP32E, MYH3, ARL8A, MIPEP, DPYSL3, DENR, HSDL2, RTN4, TMX3, TPPP3, ETFB, SRP72, PPP1CA, FLOT1, PITHD1, RPL27A, GDI1, HNRNPAB, ZYX, FARSA, RPL13, YWHAG, SUPT5H, NT5C1A, PANK4, MRPL9, ERH, THTPA, ANOS1, APOE, KPNA1, KARS1, MAVS, DDX1, COPA, FHOD1, LAMB2, GPX4, OPLAH, SMAD3, MYH13, HDHD2, TUFM, CBFB, OCIAD1, CBR4, TGOLN2, ABHD5, PABPC4, EIF4A3, KLHL40, AMBP, DYSF, PTGES2, CTNNA1, PSMD14, BOLA2, PRB3, GGH, EIF4A2, RPL11, TMLHE, TIMM21, BSG, RPS25, IAH1, MYBPC2, COA3, INPP1, ISCA2, TMED7, ETF1, SYNM, ANP32A, RPL12, RILPL1, UFL1, CSNK2A2, GLO1, RBFOX2, PEA15, FBLN1, RMDN3, NUP62, NDUFA9, MYH10, EIF5, MRPS26, UBAP2L, ACTN3, PADI2, SET, NCKAP1, C3, TRAF6, SH3BGRL, STAT5B, EEF1A2, MOB4, EHD2, CRIP2, PPFIA1, MRPS31, DCAF11, ATP5PD, YWHAH, CFL2, FLAD1, GLG1, CUL1, LMOD3, YWHAE, ENO3, KYAT1, ACSF3, SLC25A12, NUDT21, COL1A1, MYOF, PSMB5, CSRP1, GLRX, EEF2, RPL34, EEF1D, UBE2D1, ECPAS, EIF3K, METTL26, SH3BGR, HOMER1, PPM1B, PPL, PARK7, PPP2R1A, JPT1, ACOT2, NAPA, SRM, CTSG, ANXA6, MAP3K20, CAPN3, MGST3, PPP1R12A, CCT6A, HP1BP3, KGD4, APOA2, LYZ, BRCC3, BZW1, MYO9B, ALDOC, HMGB1, ACADSB, NDUFA12, YWHAB, TXNDC17, NDUFS2, RRAD, CALML5, HSP90B1, PDK2, PHKA2, NDUFA13, COMT, TSNAX, MAP1B, UBQLN1, KHSRP, FAH, EPB41L1, TLN2, UACA, TIPRL, SERPINC1, IARS2, SAMHD1, PM20D2, RPS3A, GRHPR, NNMT, MARS1, HDDC2, SLC37A4, ARHGDIB, HMGB2, RPS5, NME1, CORO1C, CTNNB1, MAOA, NUCLEOLIN, RAC1, USP13, ERP44, DCPS, VPS13C, PDLIM1, PPIH, MACROH2A1, PPM1A, APOO, RPLP1, VPS29, CDIPT, MAGT1, HBG1, MRPS14, RABGAP1, GNL1, NDUFB7, RANGAP1, MRPL37, TECR, UCHL3, ATP5F1D, GPX3, LYPLA2, H2AX, CLTB, WDR11, ARPC2, HIBADH, YWHAQ, ZNF428, BID, MRPL38, RYR1, JUP, NSF, AP2A1, EEF1A1, ALDH1A1, PSPH, CACNA2D1, TUBAL3, NUCKS1, SYNPO2, SIRT3, SMTN, HSPA12A, IDH3A, VCL, CFH, H3-4, DMAC1, UBA6, TRIM28, MYH4, UBE2V2, PSMD3, ACTG1, CTSV, TNNI2, ERP29, RAD23B, DBT, MRRF, DCTN3, PBXIP1, MYH2, TMEM143, TBCB, DPP7, APOBEC2, DBI, SAMM50, RPL27, SLC25A3, NUDC, CAV3, HBA1, TACO1, HNRNPK, TUBB4B, H1-2, RPL22, CKAP5, CAMK2G, HSD17B12, BPHL, NAPRT, VKORC1L1, VDAC2, SPAG7, RPL7, PDPR, RPIA, DNAJB6, HMGN2, XRCC6, FABP4, SARNP, CTTNBP2NL, CSRP3, EIF2A, ATG7, APRT, PGLS, PPP1R27, SGTA, LDHA, HSPA5, LPCAT3, RALA, SLC4A1, GOLGB1, MCEE, PSME3IP1, RBM14, PPIB, HACL2, DBNL, SNRPD1, NDUFA5, CRAT, APOH, H4C9, NECTIN2, DYNC1LI2, PPA1, CDS2, MTIF2, PRMT5, SKP1, SGCG, GNB1, PDCD6IP, PSMD13, GALM, MRPL39, MYH8, SCGB2A1, PSMA3, ACTR3, SURF1, CAT, G3BP1, COPE, CDC37, EIF4E, H3-7, RPS18, NIPSNAP3A, MPC1, TXLNA, DCN, ASPA, PM20D1, OPTN, HGH1, MRPS2, MAP2K2, ACAD8, CAB39, CALU, CMBL, NDUFB11, SRSF4, AK3, RRAGC, PSMB1, KIF1B, NDUFA11, MRPL41, LMCD1, TWF2, CPT1B, FLNA, MRPS5, LSM3, RPS2, LCP1, ATP1B1, HIKESHI, CARM1, ACBD3, ABCF1, PITRM1, VWA1, MYL6B, DYNLRB1, PGM5, ESD, MCFD2, ARIH2, MRPL49, PPM1F, NXN, CBX3, CARNS1, NONO, STOML2, NDUFS5, COPS2, DUSP29, AHCYL1, MT-CO1, CFDP1, NDUFB10, SIAE, HBQ1, CRADD, AHNAK, ADK, TAF15, EHD4, UBE2L3, FN1, CNDP2, JSRP1, CHCHD3, RAB18, PBDC1, TOMM40, CIAPIN1, PSD3, ALDH2, TANGO6, TMED10, HRG, PNKD, PDIA4, PSAT1, PON1, HSPBP1, PDCD6, RPS28, COL5A1, UBFD1, LAMA2, PSMC6
